Gene lists read by software from the paper's tables and supplementary files (Rummagene). Names were converted to human gene symbols, whatever the organism studied; row order is not kept.

Genes (11): MMP12 MMP17 MMP15 MMP8 MMP9 MMP16 MMP7 MMP13 MMP10 TIMP4 TIMP3
Column: NP2009-579382.nxml--Members

Paper: PMC2821634
